Gene lists read by software from the paper's tables and supplementary files (Rummagene). Names were converted to human gene symbols, whatever the organism studied; row order is not kept.

Genes (11): F10, MAMLD1, F8, F11, F12, F3, F2, F9, ATP5PF, F5, F7
Column: RPS-9-213.pdf-0-Formulation

Paper: PMC4311287
